Paper: PMC10770969 (part 1 of 2)
Source: Rummagene, which extracts columns of genes from supplementary tables. Genes are given as human symbols even where the study used another organism, and not in the table's order.

Column: 12943_2023_1912_MOESM13_ESM.xlsx-Supplementary_Table_5-Unnamed_1
Caption: Additional file 13: Supplementary Table 5. Skipped exon events of RIP-Seq
Genes (751): ABCC3, ABCC4, ABI2, ABL2, ACIN1, ACSF3, ACTN1, ADAM10, ADAM15, ADAMTS6, ADCK2, ADD3, ADGRE5, AFDN, AFMID, AGAP3, AHI1, AKT1, AKT2, ALCAM, ANKRD10, ANKRD36C, ANXA11, ANXA2, AOPEP, AP1G1, APBB3, APEX1, API5, ARAP1, ARFGAP2, ARFGEF2, ARFRP1, ARHGAP12, ARHGAP23, ARHGAP26, ARHGAP27, ARHGAP40, ARHGEF28, ARID1B, ARIH2, ARMC6, ARPC1B, ASAP2, ASB6, ASCC1, ASPH, ATE1, ATF2, ATG3, ATG5, ATP5F1C, ATP5PD, ATP7A, ATPAF2, ATXN2, ATXN2L, AURKA, AXL, BAG6, BBX, BCAP31, BCAR1, BCL2L13, BCL9L, BCORL1, BDH1, BICD1, BLCAP, BMAL2, BMP2K, BPTF, BRCC3, BRMS1L, BROX, BTG3, C19orf12, CAMLG, CAMTA1, CAMTA2, CANT1, CARM1, CARS1, CASK, CAST, CATSPER1, CBARP, CCDC186, CCDC28B, CCDC57, CCDC77, CCNL2, CCNYL1, CD151, CD40, CD44, CD99, CDC27, CDC42, CDC42BPA, CDC45, CDCA2, CDCA7, CEMIP2, CENPP, CENPU, CENPX, CEP104, CEP135, CEP192, CEP250, CERS4, CERT1, CFDP1, CGGBP1, CHCHD7, CHD3, CHFR, CHORDC1, CIB1, CIC, CIT, CIZ1, CLASP1, CLDN12, CLEC2D, CLOCK, CNNM3, CNOT8, COMMD4, COPA, COQ10B, COQ6, COX20, CPNE7, CPPED1, CPSF1, CREBBP, CREBZF, CREM, CRTC1, CRYZ, CSDE1, CSGALNACT2, CSNK1D, CSNK1G3, CSPP1, CTBP1, CTSC, CUL9, CUTC, CWC25, CYBC1, CYRIB, DAGLB, DCTD, DCUN1D4, DDR1, DDX27, DDX39A, DDX60L, DENND10, DENND3, DEPDC1, DGLUCY, DGUOK, DHDDS, DHX15, DIAPH3, DIP2B, DIS3, DISC1, DLG1, DLG4, DMAC2L, DMAP1, DNA2, DNAJC19, DNAJC7, DNAL1, DNM1L, DNM2, DNMT1, DOCK4, DPH5, DPM1, DRAM2, DRG1, DSTYK, DUS4L, EBPL, ECPAS, ECT2, EHMT1, EHMT2, EIF2AK2, EIF6, ELK1, ELK3, ELMO2, ELOB, ELOC, ELP6, EME1, EML4, EMP3, ENAH, ENC1, ENO3, ENTREP3, EPB41L1, EPS15, ERC1, ERCC2, ERCC6L2, ERI3, ERLEC1, ETFA, ETS1, EVA1A, EVI5, EXOSC9, FAM120AOS, FAM193B, FAM20B, FANCA, FANCI, FBRS, FBRSL1, FBXL12, FBXL4, FBXW11, FCGRT, FCHSD1, FDX1, FGFR1OP2, FIGN, FIGNL1, FIP1L1, FIZ1, FLAD1, FLNB, FLOT2, FMNL3, FNBP4, FOXN3, FRMD4A, FRYL, FTSJ1, FYTTD1, G3BP2, GALNT11, GAPDH, GATD1, GBP3, GDA, GDAP1, GFM2, GIPC1, GK5, GLMP, GLYR1, GMIP, GNPNAT1, GOLGA3, GOLGA4, GOLM2, GPRC5C, GPS1, GPSM2, GRK2, GSK3B, GSN, GTF2H2, GTF2I, GUK1, GUSB, HACL2, HBS1L, HCFC1R1, HDAC4, HDAC9, HDHD5, HGD, HGS, HMGN5, HNF4G, HNRNPA2B1, HNRNPA3, HNRNPC, HNRNPM, HNRNPUL1, HPS5, HSF4, HUWE1, IFI16, IGF2BP2, IGFN1, IL15RA, IL31RA, IL4R, INIP, INO80E, INPP5K, INTS4, INTS9, IPO7, IQCH, IQGAP1, IRAK3, ITGA6, ITPK1, JAM2, JMJD8, JUP, KCNAB2, KCTD9, KIAA0319L, KIAA1217, KIF21A, KLC1, KLHL17, KLHL42, KMT2D, KMT5C, LAMP2, LARP7, LCOR, LENG8, LETM2, LITAF, LMBR1L, LPIN2, LPIN3, LRBA, LRCH3, LRP8, LRR1, LRRC20, LRRK1, LSM14A, LSM14B, LTA4H, LTBP3, LUC7L2, LUC7L3, LYRM1, MAK16, MAP2K5, MAP2K7, MAP3K14, MAP3K9, MAP4K2, MAP7D1, MAPK1IP1L, MAPK3, MAPKBP1, MARCHF2, MARK2, MATCAP2, MAX, MBD1, MBNL1, MBNL2, MBTD1, MCAM, MCRIP2, MDC1, MDM2, MED15, MED21, MED24, MEF2A, MELK, MET, METAP1, METTL1, METTL22, METTL26, METTL3, MFF, MFSD11, MGRN1, MICU3, MIF4GD, MIMS1, MKI67, MKLN1, MKNK2, MLKL, MLX, MOCS1, MON2, MPDU1, MPG, MPPE1, MRPL1, MRPL33, MRPL42, MTMR2, MTNAP1, MTRF1, MTRR, MXI1, MYCBP2, MYO5A, MYO9A, N4BP2, NAA60, NADK, NADSYN1, NAV1, NBAS, NBPF15, NBPF8, NCAPG, NCAPG2, NCOR2, NDC1, NDE1, NDUFV3, NETO2, NFAT5, NFIB, NFIC, NFKBIZ, NID1, NIPA2, NLE1, NME4, NME6, NMT2, NOL9, NPIPA6, NPR1, NPRL3, NQO1, NR1H3, NR2C1, NRF1, NRG1, NSMCE2, NTPCR, NUBP1, NUDT22, NUMA1, NUP93, NUSAP1, NVL, OFD1, OS9, OSBPL3, OTULIN, P4HA2, PABIR2, PABPC1L, PABPC4, PAK3, PATZ1, PCED1A, PCK2, PCSK7, PDCD10, PDHA1, PDLIM5, PEAK1, PEX2, PEX5, PGAP2, PHACTR4, PHC1, PHF20, PHF20L1, PHYKPL, PIEZO1, PIGP, PIK3IP1, PIKFYVE, PILRB, PIP5K1C, PITRM1, PKM, PLA2G12A, PLCB4, PLEKHA1, PLEKHA3, PLEKHA8, PLEKHB2, PLEKHG3, PLEKHM1, PLOD2, PLPP1, PLXNB2, PML, PMM2, PNISR, POLG, POMT2, PPFIA1, PPIP5K2, PPM1A, PPP1CA, PPP1R1C, PPP4R3B, PPP6R2, PPP6R3, PPRC1, PPT1, PREPL, PRKAG2, PRKRIP1, PRORP, PRPF18, PRR14L, PRR5, PRRC2B, PSMD6, PSME4, PTAR1, PTGES3L-AARSD1, PTK2, PUF60, PXDN, QKI, QPCT, RAB34, RAB5IF, RAD18, RAD51C, RALGAPB, RALGPS2, RALY, RANBP3, RAP1A, RAPGEF1, RBFOX2, RBM10, RBM26, RBM39, RBM6, RCOR3, REPIN1, RETREG3, RFC1, RFFL, RFXANK, RGL2, RHOT2, RIF1, RIPK2, RNF111, RNF168, RNF4, RNFT1, RO60, ROBO1, RPAIN, RPE, RPLP0, RPLP2, RPRD1A, RPS15, RUBCN, SAMD4A, SAMHD1, SARS1, SCAMP2, SCAP, SCCPDH, SCEL, SCOC, SEC22C, SEL1L, SEPTIN6, SERPINB8, SETD5, SETX, SF1, SF3B3, SFI1, SFSWAP, SGSH, SGSM3, SH3D19, SH3GLB1, SHARPIN, SHC1, SHOC2, SHROOM1, SIK3, SIRT5, SIRT7, SKA2, SLC10A7, SLC12A5, SLC1A4, SLC25A1, SLC25A19, SLC25A40, SLC29A1, SLC30A5, SLC33A2, SLC39A13, SLC3A2, SLC43A3, SLC5A6, SLC9B2, SLC9D1, SLX4IP, SMARCA1, SMARCA4, SMC6, SMS, SMUG1, SMYD3, SNUPN, SNX19, SNX7, SORCS2, SOS1, SPATS2L, SPG7, SPIRE1, SREK1, SRGAP2, SRPK2, SRSF7, ST6GALNAC4, ST7L, STARD10, STAT2, STAT6, STK40, STRADA, STX16, STX3, STXBP2, SUN1, SUOX, SUV39H2, SVIL, SYNGR2, SZRD1, TACC2, TAPBP, TASOR, TBC1D2B, TBC1D8, TBL1X, TCF25, TCF7L2, TCOF1, TDG, TEAD1, TEAD4, TEX264, TGFB1I1, TLK2, TMED5, TMEM129, TMEM135, TMEM138, TMEM139, TMEM141, TMEM144, TMEM185A, TMEM219, TMEM234, TMEM39A, TMEM50B, TMEM51, TNC, TOP6BL, TPCN1, TPP2, TPRKB, TRAPPC10, TRIM25, TRIM33, TRIML2, TRIP12, TRMT1, TRMT2A, TRPT1, TSC22D2, TSNARE1, TTC23, TTC3, TTC33, TTC7B, TTI1, TUFT1, TUG1, U2SURP, UBA52, UBAP2, UBE2C, UBR3, UBR4, UBTF, UBXN11, UFC1, UPF3A, UPP1, UQCC1, UQCC6, USP10, USP15, USP45, USP47, UTP6, UTRN, VARS2, VEGFA, VLDLR, VPS13B, VPS29, VPS33B, VRK1, WAC, WASHC5, WDFY3, WDR11, WDR36, WDR41, WIZ, WRAP73, XIAP, XPNPEP3, YJU2B, YWHAB, ZC3H4, ZCCHC10, ZDHHC16, ZDHHC7, ZFAND1, ZFAND6, ZFC3H1, ZHX1, ZNF207, ZNF222, ZNF468, ZNF484, ZNF490, ZNF532, ZNF544, ZNF598, ZNF653, ZNF823, ZNF845, ZSCAN32

Column: 12943_2023_1912_MOESM13_ESM.xlsx-Supplementary_Table_5-Unnamed_2
Caption: Additional file 13: Supplementary Table 5. Skipped exon events of RIP-Seq
Genes (753): ABCC3, ABCC4, ABI2, ABL2, ACIN1, ACSF3, ACTN1, ADAM10, ADAM15, ADAMTS6, ADCK2, ADD3, ADGRE5, AFDN, AFMID, AGAP3, AHI1, AKT1, AKT2, ALCAM, ANKRD10, ANKRD36C, ANXA11, ANXA2, AOPEP, AP1G1, APBB3, APEX1, API5, ARAP1, ARFGAP2, ARFGEF2, ARFRP1, ARHGAP12, ARHGAP23, ARHGAP26, ARHGAP27, ARHGAP40, ARHGEF28, ARID1B, ARIH2, ARMC6, ARPC1B, ASAP2, ASB6, ASCC1, ASPH, ATE1, ATF2, ATG3, ATG5, ATP5F1C, ATP5PD, ATP7A, ATPAF2, ATXN2, ATXN2L, AURKA, AXL, BAG6, BBX, BCAP31, BCAR1, BCL2L13, BCL9L, BCORL1, BDH1, BICD1, BLCAP, BMAL2, BMP2K, BPTF, BRCC3, BRMS1L, BROX, BTG3, C19orf12, CAMLG, CAMTA1, CAMTA2, CANT1, CARM1, CARS1, CASK, CAST, CATSPER1, CBARP, CCDC186, CCDC28B, CCDC57, CCDC77, CCNL2, CCNYL1, CD151, CD40, CD44, CD99, CDC27, CDC42, CDC42BPA, CDC45, CDCA2, CDCA7, CEMIP2, CENPP, CENPU, CENPX, CEP104, CEP135, CEP192, CEP250, CERS4, CERT1, CFDP1, CGGBP1, CHCHD7, CHD3, CHFR, CHORDC1, CIB1, CIC, CIT, CIZ1, CLASP1, CLDN12, CLEC2D, CLOCK, CNNM3, CNOT8, COMMD4, COPA, COQ10B, COQ6, COX20, CPNE7, CPPED1, CPSF1, CREBBP, CREBZF, CREM, CRTC1, CRYZ, CSDE1, CSGALNACT2, CSNK1D, CSNK1G3, CSPP1, CTBP1, CTSC, CUL9, CUTC, CWC25, CYBC1, CYRIB, DAGLB, DCTD, DCUN1D4, DDR1, DDX27, DDX39A, DDX60L, DENND10, DENND3, DEPDC1, DGLUCY, DGUOK, DHDDS, DHX15, DIAPH3, DIP2B, DIS3, DISC1, DLG1, DLG4, DMAC2L, DMAP1, DNA2, DNAJC19, DNAJC7, DNAL1, DNM1L, DNM2, DNMT1, DOCK4, DPH5, DPM1, DRAM2, DRG1, DSTYK, DUS4L, EBPL, ECPAS, ECT2, EHMT1, EHMT2, EIF2AK2, EIF6, ELK1, ELK3, ELMO2, ELOB, ELOC, ELP6, EME1, EML4, EMP3, ENAH, ENC1, ENO3, ENTREP3, EPB41L1, EPS15, ERC1, ERCC2, ERCC6L2, ERI3, ERLEC1, ETFA, ETS1, EVA1A, EVI5, EXOSC9, FAM120AOS, FAM193B, FAM20B, FANCA, FANCI, FBRS, FBRSL1, FBXL12, FBXL4, FBXW11, FCGRT, FCHSD1, FDX1, FGFR1OP2, FIGN, FIGNL1, FIP1L1, FIZ1, FLAD1, FLNB, FLOT2, FMNL3, FNBP4, FOXN3, FRMD4A, FRYL, FTSJ1, FYTTD1, G3BP2, GALNT11, GAPDH, GATD1, GBP3, GDA, GDAP1, GFM2, GIPC1, GK5, GLMP, GLYR1, GMIP, GNPNAT1, GOLGA3, GOLGA4, GOLM2, GPRC5C, GPS1, GPSM2, GRK2, GSK3B, GSN, GTF2H2, GTF2I, GUK1, GUSB, HACL2, HBS1L, HCFC1R1, HDAC4, HDAC9, HDHD5, HGD, HGS, HMGN5, HNF4G, HNRNPA2B1, HNRNPA3, HNRNPC, HNRNPM, HNRNPUL1, HPS5, HSF4, HUWE1, IFI16, IGF2BP2, IGFN1, IL15RA, IL31RA, IL4R, INIP, INO80E, INPP5K, INTS4, INTS9, IPO7, IQCH, IQGAP1, IRAK3, ITGA6, ITPK1, JAM2, JMJD8, JUP, KCNAB2, KCTD9, KIAA0319L, KIAA1217, KIF21A, KLC1, KLHL17, KLHL42, KMT2D, KMT5C, LAMP2, LARP7, LCOR, LENG8, LETM2, LITAF, LMBR1L, LPIN2, LPIN3, LRBA, LRCH3, LRP8, LRR1, LRRC20, LRRK1, LSM14A, LSM14B, LTA4H, LTBP3, LUC7L2, LUC7L3, LYRM1, MAK16, MAP2K5, MAP2K7, MAP3K14, MAP3K9, MAP4K2, MAP7D1, MAPK1IP1L, MAPK3, MAPKBP1, MARCHF2, MARK2, MATCAP2, MAX, MBD1, MBNL1, MBNL2, MBTD1, MCAM, MCRIP2, MDC1, MDM2, MED15, MED21, MED24, MEF2A, MELK, MET, METAP1, METTL1, METTL22, METTL26, METTL3, MFF, MFSD11, MGRN1, MICU3, MIF4GD, MIMS1, MKI67, MKLN1, MKNK2, MLKL, MLX, MOCS1, MON2, MPDU1, MPG, MPPE1, MRPL1, MRPL33, MRPL42, MTMR2, MTNAP1, MTRF1, MTRR, MXI1, MYCBP2, MYO5A, MYO9A, N4BP2, NAA60, NADK, NADSYN1, NAV1, NBAS, NBPF15, NBPF8, NCAPG, NCAPG2, NCOR2, NDC1, NDE1, NDUFV3, NETO2, NFAT5, NFIB, NFIC, NFKBIZ, NID1, NIPA2, NLE1, NME4, NME6, NMT2, NOL9, NPIPA9, NPR1, NPRL3, NQO1, NR1H3, NR2C1, NRF1, NRG1, NSMCE2, NTPCR, NUBP1, NUDT22, NUMA1, NUP93, NUSAP1, NVL, OFD1, OS9, OSBPL3, OTULIN, P4HA2, PABIR2, PABPC1L, PABPC4, PAK3, PATZ1, PCED1A, PCK2, PCSK7, PDCD10, PDHA1, PDLIM5, PEAK1, PEX2, PEX5, PGAP2, PHACTR4, PHC1, PHF20, PHF20L1, PHYKPL, PIEZO1, PIGP, PIK3IP1, PIKFYVE, PILRB, PIP5K1C, PITRM1, PKM, PLA2G12A, PLCB4, PLEKHA1, PLEKHA3, PLEKHA8, PLEKHB2, PLEKHG3, PLEKHM1, PLOD2, PLPP1, PLXNB2, PML, PMM2, PNISR, POLG, POLR2J3, POMT2, PPFIA1, PPIP5K2, PPM1A, PPP1CA, PPP1R1C, PPP4R3B, PPP6R2, PPP6R3, PPRC1, PPT1, PREPL, PRKAG2, PRKRIP1, PRORP, PRPF18, PRR14L, PRR5, PRRC2B, PSMD6, PSME4, PTAR1, PTGES3L-AARSD1, PTK2, PUF60, PXDN, QKI, QPCT, RAB34, RAB5IF, RAD18, RAD51C, RALGAPB, RALGPS2, RALY, RANBP3, RAP1A, RAPGEF1, RBFOX2, RBM10, RBM26, RBM39, RBM6, RCOR3, REPIN1, RETREG3, RFC1, RFFL, RFXANK, RGL2, RHOT2, RIF1, RIPK2, RNF111, RNF168, RNF4, RNFT1, RO60, ROBO1, RPAIN, RPE, RPLP0, RPLP2, RPRD1A, RPS15, RUBCN, SAMD4A, SAMHD1, SARS1, SCAMP2, SCAP, SCCPDH, SCEL, SCOC, SEC22C, SEL1L, SEPTIN6, SERPINB8, SETD5, SETX, SF1, SF3B3, SFI1, SFSWAP, SGSH, SGSM3, SH3D19, SH3GLB1, SHARPIN, SHC1, SHOC2, SHROOM1, SIK3, SIRT5, SIRT7, SKA2, SLC10A7, SLC12A5, SLC1A4, SLC25A1, SLC25A19, SLC25A40, SLC29A1, SLC30A5, SLC33A2, SLC39A13, SLC3A2, SLC43A3, SLC5A6, SLC9B2, SLC9D1, SLX4IP, SMARCA1, SMARCA4, SMC6, SMS, SMUG1, SMYD3, SNUPN, SNX19, SNX7, SORCS2, SOS1, SPATS2L, SPG7, SPIRE1, SREK1, SRGAP2, SRPK2, SRSF7, ST6GALNAC4, ST6GALNAC6, ST7L, STARD10, STAT2, STAT6, STK40, STRADA, STX16, STX3, STXBP2, SUN1, SUOX, SUV39H2, SVIL, SYNGR2, SZRD1, TACC2, TAPBP, TASOR, TBC1D2B, TBC1D8, TBL1X, TCF25, TCF7L2, TCOF1, TDG, TEAD1, TEAD4, TEX264, TGFB1I1, TLK2, TMED5, TMEM129, TMEM135, TMEM138, TMEM139, TMEM141, TMEM144, TMEM185A, TMEM219, TMEM234, TMEM39A, TMEM50B, TMEM51, TNC, TOP6BL, TPCN1, TPP2, TPRKB, TRAPPC10, TRIM25, TRIM33, TRIML2, TRIP12, TRMT1, TRMT2A, TRPT1, TSC22D2, TSNARE1, TTC23, TTC3, TTC33, TTC7B, TTI1, TUFT1, TUG1, U2SURP, UBA52, UBAP2, UBE2C, UBR3, UBR4, UBTF, UBXN11, UFC1, UPF3A, UPP1, UQCC1, UQCC6, USP10, USP15, USP45, USP47, UTP6, UTRN, VARS2, VEGFA, VLDLR, VPS13B, VPS29, VPS33B, VRK1, WAC, WASHC5, WDFY3, WDR11, WDR36, WDR41, WIZ, WRAP73, XIAP, XPNPEP3, YJU2B, YWHAB, ZC3H4, ZCCHC10, ZDHHC16, ZDHHC7, ZFAND1, ZFAND6, ZFC3H1, ZHX1, ZNF207, ZNF222, ZNF468, ZNF484, ZNF490, ZNF532, ZNF544, ZNF598, ZNF653, ZNF823, ZNF845, ZSCAN32

Column: 12943_2023_1912_MOESM12_ESM.xlsx-Supplementary_Table_4-Unnamed_1
Caption: from anti-HNRNPC RIP assay of control cell and circPPAP2B knockdown ccRCC cells (Supplementary Table **4**)  Additional file 12: Supplementary Table 4. Skipped exon events of RNA-Seq
Genes (1712): AARSD1, AASS, ABCA10, ABCA7, ABCB10, ABCB6, ABCC1, ABCC10, ABCC4, ABCC5, ABCC9, ABCD4, ABHD14B, ABHD16A, ABHD2, ABI3BP, ABLIM3, ACADSB, ACAT1, ACOT9, ACOX3, ACP7, ACSF3, ACSL4, ACSS1, ACTR8, ACVR2A, ACYP1, ADAM15, ADAM22, ADAM32, ADAMTS12, ADAMTS7, ADAMTSL5, ADAR, ADCY7, ADD2, ADGRB2, ADGRG3, ADGRG6, ADGRL1, ADHFE1, ADNP, ADPGK, AFAP1, AFDN, AFF3, AFMID, AGAP2, AGBL2, AGO3, AGPAT1, AGPAT5, AHI1, AIRIM, AK9, AKAP17A, AKNAD1, AKR1E2, AKT2, ALDH7A1, ALDH8A1, ALG13, ALG5, ALKBH3, ALMS1, ALS2, AMBRA1, AMD1, AMMECR1, AMMECR1L, AMN1, AMPD2, AMZ2, ANK2, ANK3, ANKHD1, ANKIB1, ANKLE2, ANKRD13A, ANKRD27, ANKRD28, ANKRD36, ANKRD36C, ANKRD42, ANKRD46, ANO5, ANO6, ANXA2, AOPEP, AP1S2, AP2M1, AP3B1, AP3S1, AP4M1, APBB2, APH1B, APIP, APMAP, APOOL, APPL2, ARFGEF3, ARHGAP1, ARHGAP12, ARHGAP17, ARHGAP39, ARHGAP40, ARHGAP8, ARHGEF3, ARHGEF37, ARHGEF7, ARID5A, ARL13B, ARL15, ARL16, ARL5A, ARMC8, ARMCX2, ARMH1, ARSA, ASAP1, ASAP3, ASB8, ASCC1, ASF1B, ASPH, ASPHD1, ATAD5, ATF2, ATG13, ATG4B, ATL2, ATP11A, ATP13A3, ATP2A2, ATP2C1, ATP5F1C, ATP5MG, ATP5MK, ATP6V0B, ATP6V1D, ATP9B, ATPAF2, ATXN1, ATXN2, ATXN2L, ATXN7, AZI2, AZIN2, B3GALNT1, B3GALNT2, B3GNT4, B4GALT1, B4GALT4, B4GALT6, BAALC, BAG4, BAHCC1, BANK1, BANP, BBOF1, BBS5, BBS9, BBX, BCAR1, BCAS2, BCAS3, BCAT2, BCL2A1, BCL2L11, BCL2L13, BCLAF1, BCOR, BDH1, BDKRB2, BEND6, BICDL1, BIN3, BIRC6, BIVM, BKGD, BLM, BLOC1S5, BLOC1S6, BLTP1, BMAL2, BMF, BOD1L1, BORA, BRCA2, BRD10, BRF1, BROX, BTBD8, BTRC, C12orf60, C16orf95, C19orf44, C1D, C1orf159, C2, C21orf91, C2CD5, C6orf136, C6orf52, C7orf57, C8orf58, CACNA2D1, CACNB4, CALCOCO1, CALCRL, CALM2, CAMK2G, CAMKK2, CAMLG, CAMTA1, CAMTA2, CANX, CAPG, CAPN7, CAPRIN2, CARD8, CARF, CAST, CBR4, CBX4, CBY1, CCAR2, CCDC102B, CCDC112, CCDC122, CCDC125, CCDC126, CCDC148, CCDC150, CCDC163, CCDC25, CCDC43, CCDC7, CCDC88B, CCDC90B, CCDC92, CCM2, CCNL1, CCNL2, CCNT1, CCNT2, CCNYL1, CCP110, CCS, CD44, CD46, CD99, CDA, CDC123, CDC14B, CDC16, CDC42BPA, CDC45, CDH24, CDK10, CDK12, CDK20, CDK4, CDK7, CDNF, CDPF1, CDR2, CELF1, CENATAC, CENPU, CENPX, CEP164, CEP170, CEP20, CEP250, CEP44, CEP63, CEP72, CEP83, CEP85L, CEP97, CEPT1, CERS4, CERS5, CFAP20DC, CFAP68, CFAP69, CFDP1, CHD1L, CHD2, CHD6, CHD9NB, CHEK2, CHID1, CHN1, CHST11, CIB2, CIZ1, CKB, CLDN12, CLDND1, CLEC16A, CLHC1, CLIP4, CLMN, CLN3, CLOCK, CMC2, CNN2, CNOT10, CNOT11, CNTNAP3, CNTRL, COA1, COBLL1, COG7, COL25A1, COL4A6, COL6A3, COPG1, COPS7B, COQ2, CORO6, CPM, CPNE1, CPNE7, CPQ, CRACR2B, CRAMP1, CRCP, CREB5, CREBZF, CREM, CRIM1, CRTAP, CRTC1, CSNK2A1, CSPP1, CTBP2, CTDP1, CTDSP2, CTNS, CTPS1, CTSC, CTTN, CWC25, CYB5R1, CYP24A1, CYP2R1, CYRIB, DAB2, DAG1, DBF4B, DCAF10, DCAF17, DCAF6, DCBLD1, DCLRE1C, DCP2, DCPH1, DCUN1D1, DCUN1D4, DCUN1D5, DDO, DDX10, DDX11, DDX39A, DDX42, DDX5, DDX50, DDX55, DDX60L, DEMA1, DENND10, DENND1C, DENND5A, DEPDC1, DEPDC4, DERL2, DGKA, DGKZ, DGLUCY, DGUOK, DHX30, DIP2B, DISP1, DLG4, DLST, DMXL2, DNAAF11, DNAH14, DNAH5, DNAH6, DNAI7, DNAJB13, DNAJC21, DNAJC24, DNAJC27, DNAJC4, DNAJC6, DNM1, DNM1L, DNMT3B, DOCK1, DOCK6, DOLPP1, DOP1A, DPH5, DPH6, DPM1, DPY19L1, DPY19L2, DPY30, DRAM1, DRC1, DRC10, DROSHA, DSC3, DSCC1, DST, DTNB, DTX3, DUS2, DYNC2I1, DYNC2LI1, DYRK3, E2F3, E2F6, EAF2, EARS2, EBF4, EBPL, ECD, ECHDC2, ECI2, EDC3, EDEM3, EED, EEF1D, EFCAB13, EFCAB5, EFL1, EFNA5, EFR3A, EGF, EGFL7, EHBP1, EIF4A2, EIF4G1, EIF4G3, ELF2, ELFN2, ELL2, ELP3, EMC8, EML1, EML6, ENAH, ENC1, ENPEP, ENTR1, EOMES, EPB41, EPN3, EPOR, EPS15L1, EPS8, EPS8L2, ERAP1, ERBB3, ERBIN, ERCC2, ERCC3, ERCC6L2, ERF, ERI3, ERICH1, ERICH2, ERLEC1, ESCO1, ESYT2, ETFDH, ETV7, EVA1A, EVI5, EXOC1, EXOC3, EXOC4, EXOC6B, EXOG, EXTL3, EZH2, FAF2, FAM114A1, FAM114A2, FAM13A, FAM13B, FAM151B, FAM161A, FAM168A, FAM171A2, FAM227A, FAM227B, FAM228B, FAM53C, FAM81A, FAM86B2, FAM90A1, FANCA, FANCI, FANCM, FAS, FBH1, FBL, FBXL2, FBXO44, FBXO7, FBXW11, FCSK, FDFT1, FECH, FER, FERRY3, FEZ2, FGF1, FGFR1, FGFR3, FHL2, FHOD3, FIGN, FIP1L1, FKBP10, FKBP15, FKBP7, FKRP, FKTN, FLOT2, FLVCR1, FNBP4, FNTB, FOSL1, FOXK2, FPGS, FRAS1, FRMD4A, FRS2, FRYL, G2E3, G3BP1, G3BP2, GABBR1, GABPB2, GALK2, GALNT13, GALNT14, GAPVD1, GART, GATAD2A, GATAD2B, GBA2, GBF1, GEMIN2, GGT1, GIGYF2, GINS1, GINS3, GIT2, GK, GLMN, GLS, GMPPA, GNB1L, GNPAT, GNPDA1, GNPDA2, GOLGA4, GOLGA8M, GOLGA8R, GOLPH3L, GOLT1B, GOSR1, GPATCH4, GPATCH8, GPBP1, GPBP1L1, GPC2, GPR141, GPR155, GPSM2, GRB10, GRIN2B, GRIPAP1, GSAP, GSK3B, GSN, GTF2A2, GTF2H2, GTF2H3, GTF2I, GTF2IRD1, GTF3C2, GUCY1A1, GUCY1B1, HAPLN3, HAUS4, HDAC11, HDGFL3, HDX, HEATR5A, HECTD2, HECTD3, HERC1, HERC4, HERC5, HERC6, HHAT, HIC2, HIF3A, HIVEP3, HM13, HMBOX1, HMCN1, HMGCS1, HMGN3, HMGXB3, HMGXB4, HMMR, HNF4G, HNRNPH1, HNRNPR, HSF4, HSP90B1, HSPA12A, HSPBAP1, HUWE1, HYCC1, HYLS1, HYOU1, ICA1L, ICOSLG, IDE, IFI27L1, IFNAR2-IL10RB, IFNGR2, IFRD2, IFT122, IFT172, IFT80, IFT88, IFTAP, IGF2BP2, IGF2BP3, IGFN1, IKBIP, IL13RA2, IL15RA, IMMP1L, IMPA1, IMPA2, INO80D, INPP1, INSIG1, INSYN2A, INTS11, INTS13, INTS14, INTS4, INTS6, INTU, IQCB1, IQCH, IQCK, IQSEC1, ISYNA1, ITGB5, ITPR1, ITPR3, ITPRID2, ITSN1, JADE2, JAK2, JKAMP, JPT1, KANK1, KANSL1L, KANSL3, KATNA1, KATNIP, KCNC4, KCNJ16, KCP, KCTD20, KCTD6, KDELR3, KDM4B, KDM4C, KDM5A, KDM7A, KDSR, KIAA0319L, KIAA0586, KIAA1191, KIAA1217, KIF13A, KIF16B, KIF18A, KIF23, KIF6, KLHL24, KLHL7, KLHL8, KMT2A, KMT2C, KMT2E, KMT5B, KMT5C, KNTC1, KRABD3, KREMEN1, KRI1, KRIT1, KSR1, L3MBTL4, LAMA2, LAMA5, LARP4, LARP4B, LAT2, LBR, LCLAT1, LCORL, LETM2, LETMD1, LGMN, LHFPL2, LHPP, LIG4, LIN54, LMCD1, LMF1, LNPEP, LONRF3, LPAR1, LPIN1, LPIN2, LRCH3, LRP12, LRRC23, LRRC27, LRRC49, LRRC63, LRRC75B, LRRFIP1, LRRFIP2, LRRN3, LRSAM1, LRTOMT, LST1, LTBP2, LTBP3, LTO1, LVRN, LYPLAL1, MACF1, MACROD2, MADD, MAEA, MAGOHB, MAP2K4, MAP2K5, MAP3K15, MAP3K9, MAP4, MAP4K2, MAP4K4, MAPK15, MAPK3, MAPK8, MARCHF7, MARK3, MARVELD2, MATCAP1, MATCAP2, MATN2, MBD1, MBNL1, MBOAT2, MBTPS1, MCCC2, MCM5, MCM8, MCOLN3, MCPH1, MCTP1, MCUB, MDC1, MDM2, MDN1, MEAK7, MECP2, MECR, MED15, MED31, MED6, MEF2D, MEGF6, MELK, MEN1, MET, METAP1, METTL15, METTL25, METTL26, METTL27, METTL3, METTL8, MFAP3L, MFF, MFSD11, MFSD8, MGME1, MGST3, MICAL2, MICAL3, MICOS10, MIER2, MILR1, MINDY3, MIPOL1, MITD1, MKI67, MKS1, MMP24, MOCOS, MOK, MON2, MPC1, MPDZ, MPG, MPHOSPH9, MPP4, MPV17, MPZL1, MROH8, MRPL52, MRPL55, MRPS15, MRPS25, MRPS6, MRRF, MSANTD2, MSR1, MSRB3, MT1A, MTAP, MTCP1, MTDH, MTF2, MTFR1L, MTMR2, MTOR, MUC1, MVB12A, MVD, MYCBP2, MYL12A, MYLK, MYO18A, MYO19, MYO1B, MYO6, MZF1, NAA16, NAA25, NAA80, NAB1, NADK, NAGK, NAGLU, NAPA, NAPRT, NARS2, NAT1, NAV1, NAV2, NBEAL1, NBEAL2, NBN, NBPF11, NCBP3, NCOA6, NCS1, NDE1, NDEL1, NDUFAF4, NDUFAF6, NDUFS8, NEDD1, NEDD4L, NEK4, NEK5, NEK6, NELFA, NENF, NF1, NFAT5, NFE2L2, NFIA, NFIB, NFKBIZ, NGLY1, NHSL1, NIN, NIPA2, NIPAL2, NIPAL4, NIPSNAP3B, NISCH, NKTR, NLRP1, NLRX1, NMRAL1, NMT1, NMT2, NOD1, NOL8, NOMO3, NOP58, NPAS2, NPIPA6, NPIPA9, NPIPB5, NPIPB9, NPTN, NR2C1, NR2C2AP, NR4A1, NRCAM, NRDE2, NRF1, NRG1, NSD2, NSD3, NSRP1, NSUN2, NT5C2, NT5C3B, NTAN1, NUAK2, NUBP2, NUCKS1, NUDT22, NUDT4, NUMB, NUP214, NUP42, NUP50, NUP58, NUP62, NUP85, NUP98, OBSCN, OCIAD2, ODF2, ODF2L, OGT, OLFML2A, OPTN, OR51B5, OSBPL6, OSBPL8, OSGEP, OTUD5, OXSR1, P2RX4, P2RX7, P3H1, PABIR3, PABPC1L, PACRGL, PADI3, PAFAH1B1, PAICS, PAK3, PALM, PALM3, PALS2, PAM, PAPLN, PAQR5, PARD3, PARN, PARP16, PARP8, PATJ, PAX8, PBRM1, PBXIP1, PC, PCED1A, PCED1B, PCGF5, PCGF6, PCMTD2, PCNX2, PDE10A, PDE8A, PDK1, PDLIM5, PDS5B, PDZD2, PELI3, PEX1, PEX26, PGAP2, PGGT1B, PHC1, PHC2, PHF1, PHF11, PHF12, PHF19, PHF2, PHF20, PHF21A, PHF5A, PHF8, PHKA2, PHKG1, PHLPP2, PHYKPL, PI4KB, PICALM, PICK1, PIGA, PIGB, PIGC, PIGF, PIGG, PIK3C2A, PIK3CB, PIKFYVE, PILRB, PIP4K2A, PIP5K1C, PKD1, PKIA, PLAC8, PLCB4, PLCG1, PLD2, PLD3, PLEKHA2, PLEKHG3, PLEKHG5, PLEKHM1, PLSCR1, PLSCR4, PLXNB3, PML, PMM2, PMS2, PNPLA2, PNPLA6, POC1A, POC5, POGLUT1, POLE2, POLL, POMT1, POU2F1, PPARG, PPARGC1B, PPFIA1, PPID, PPIL2, PPIP5K2, PPP1R12B, PPP1R16A, PPP1R18, PPP2R5C, PPP4R3B, PPRC1, PPT2, PRCC, PRDM15, PRDM8, PRELID3B, PRICKLE1, PRKAA1, PRKAB2, PRKAG1, PRKDC, PRKRA, PRKRIP1, PRMT7, PROCA1, PROSER1, PRPF18, PRPF39, PRPF40B, PRR11, PRR5, PRRC2C, PRSS23, PRSS36, PRTFDC1, PRUNE1, PSMC3, PSMD13, PTBP1, PTEN, PTK2B, PTPN11, PTPN2, PTPN21, PTPRE, PTPRJ, PUM1, PWWP3A, PXDC1, PYM1, QDPR, QRICH1, R3HDM1, RAB15, RAB18, RAB1A, RAB22A, RAB23, RAB28, RAB34, RABGAP1L, RAD17, RAD51D, RAI14, RALY, RAN, RANBP2, RAP1A, RAP1B, RAPGEFL1, RAPH1, RARS2, RASA1, RASSF7, RBBP7, RBBP8, RBFOX2, RBKS, RBM10, RBM12B, RBM23, RBM25, RBM34, RBM39, RBM4, RBM5, RBM6, RBMS3, RCL1, RDM1, RELCH, REPIN1, REPS1, RETREG3, REV3L, REXO5, RFC1, RFESD, RFTN1, RFX2, RGPD5, RGS10, RGS19, RGS5, RHBDL1, RHEBL1, RHOQ, RHOT1, RIC1, RIC8B, RICTOR, RIF1, RMP64, RNASET2, RNF14, RNF146, RNF167, RNF185, RNF19A, RNF34, RNF8, RNGTT, RNPS1, RPAIN, RPGR, RPGRIP1L, RPH3AL, RPL17, RPRD1A, RPS24, RPS6KB1, RPS6KC1, RPUSD1, RRM2, RRM2B, RSRC2, RSRP1, RTF2, RTTN, RUFY1, RUVBL1, RYK, SACM1L, SAMD14, SAMD4B, SASS6, SBF2, SCAMP1, SCAMP5, SCARB1, SCFD1, SCLY, SCN2A, SDK1, SEC13, SEC23B, SEC24D, SEC31A, SEC61A2, SECISBP2, SEL1L, SELENOF, SENP1, SENP3, SENP5, SENP6, SEPSECS, SEPTIN2, SEPTIN6, SERGEF, SERPINB6, SETD2, SETD5, SETMAR, SETX, SEZ6L2, SFXN2, SFXN5, SGCE, SGIP1, SGMS1, SGSH, SH2D3A, SH2D4A, SH3BP1, SH3BP2, SH3KBP1, SH3YL1, SHOX2, SHPRH, SIPA1, SIPA1L1, SIRT2, SIX5, SKA2, SKP2, SLC10A3, SLC10A7, SLC11A2, SLC12A4, SLC12A9, SLC16A12, SLC19A2, SLC19A3, SLC20A1, SLC20A2, SLC23A2, SLC25A14, SLC25A15, SLC25A17, SLC25A23, SLC25A26, SLC25A32, SLC25A35, SLC25A36, SLC25A45, SLC28A3, SLC29A2, SLC35B3, SLC35D2, SLC35E3, SLC35F5, SLC35H1, SLC36A4, SLC37A3, SLC38A1, SLC38A6, SLC38A7, SLC38A9, SLC39A11, SLC39A14, SLC46A1, SLC4A7, SLC66A2, SLC67A1, SLC68A1, SLC6A8, SLC71A2, SLC7A11, SLC7A2, SLC9A5, SLC9A8, SLCO2B1, SLCO4A1, SLMAP, SLTM, SLU7, SMAD5, SMAP1, SMARCA4, SMARCAL1, SMARCC2, SMC6, SMCHD1, SMG5, SMG7, SMPD4, SMPDL3A, SMS, SMURF1, SNAPIN, SNRK, SNRNP25, SNRNP70, SNTB2, SNX10, SNX5, SOCS7, SORBS2, SOS1, SOX30, SP100, SP110, SPAG1, SPAG4, SPATA6, SPATA6L, SPATS2L, SPDL1, SPECC1, SPECC1L, SPG11, SPG7, SPIN1, SPINK5, SPIRE1, SPOCD1, SPOP, SPRING1, SPRY4, SPTAN1, SPTBN4, SREBF1, SREBF2, SREK1IP1, SRPK2, SRRM1, SRRM2, SRSF11, SRSF3, SS18, SSBP2, SSH1, ST20-MTHFS, ST3GAL1, ST3GAL3, ST6GALNAC2, ST7L, ST8SIA6, STAG2, STAMBP, STARD3, STAT6, STAU2, STK3, STK36, STK38, STMP1, STRADA, STRBP, STRN3, STX16, STX3, SUCO, SUGCT, SULT1C2, SUMF2, SUN1, SUPT20H, SUPT5H, SVIL, SWI5, SYCP2, SYCP2L, SYNE1, SYNGAP1, SYNGR2, SYNJ1, SYNRG, SYT16, SYTL2, TAB3, TACC2, TADA2A, TAF1C, TAF1D, TAF2, TAF6, TAFAZZIN, TANGO2, TANGO6, TARS2, TARS3, TASOR2, TATDN1, TBC1D10A, TBC1D19, TBC1D22A, TBC1D2B, TBC1D31, TBC1D32, TBC1D5, TBCD, TBCE, TBCEL, TBL1XR1, TBP, TCF25, TCF7L2, TCP1, TCTN1, TDRD9, TEAD1, TEAD3, TEAD4, TEPSIN, TERF1, TESMIN, TEX10, TEX2, TEX22, TEX30, TEX9, TFDP2, TFPI, THADA, THAP12, THAP6, THAP9, THOC2, THOC5, THYN1, TIAL1, TIMM8A, TJAP1, TLE4, TLK2, TLR1, TM2D1, TM7SF2, TM9SF2, TM9SF4, TMBIM1, TMBIM4, TMC4, TMC6, TMCC1, TMEFF2, TMEM106C, TMEM116, TMEM129, TMEM131, TMEM135, TMEM138, TMEM139, TMEM141, TMEM144, TMEM165, TMEM185A, TMEM254, TMEM260, TMEM38B, TMEM59, TMEM62, TMEM63A, TMEM67, TMEM68, TMEM8B, TMEM94, TMEM9B, TMPO, TMPRSS5, TMX2, TNFRSF12A, TNFRSF1A, TNFRSF25, TNFSF12, TNFSF13, TNIK, TNS3, TOLLIP, TOM1L1, TONSL, TOP1MT, TOP3B, TOP6BL, TP53BP2, TP53I11, TPM1, TPRA1, TRA2B, TRAF3IP2, TRAPPC10, TRAPPC12, TRAPPC13, TRAPPC2, TRDMT1, TRIM14, TRIM16, TRIM2, TRIM35, TRIM37, TRIM55, TRIM59, TRIM66, TRIQK, TRMT1, TRMT10B, TRMT61B, TRMU, TRNT1, TRPS1, TRPT1, TRRAP, TSEN15, TSEN2, TSLIG3A, TSNARE1, TTC12, TTC21B, TTC23, TTC38, TTC8, TTI1, TTLL11, TTLL3, TTLL7, TUBB6, TUBD1, TULP3, TUSC2, TUSC3, TUT7, TXNL1, TYSND1, TYW2, U2AF1, UBA3, UBAP2, UBE2A, UBE2D4, UBE2E2, UBE2F, UBE2G1, UBE2K, UBN1, UBR1, UCHL5, UEVLD, UFD1, UGGT1, UGT2B7, UNC119B, UNKL, UQCC1, UROS, USF3, USP10, USP20, USP28, USP32, USP34, USP53, USP54, USP8, USPL1, VAMP7, VCF1, VEZT, VKORC1L1, VOPP1, VPS13B, VPS25, VPS26A, VPS29, VPS33B, VPS36, VPS37A, VPS41, VPS52, VRK2, VRK3, VTI1B, WARS1, WASHC2C, WASHC5, WDR20, WDR25, WDR27, WDR54, WDR55, WDR91, WDSUB1, WFDC3, WNK1, WNK4, WNT10B, XPO1, XPO6, XPO7, XRRA1, YIF1A, YIPF1, YME1L1, YPEL5, ZBBX, ZBTB20, ZBTB25, ZBTB38, ZBTB7B, ZC3H11A, ZCCHC10, ZCCHC7, ZCWPW2, ZDBF2, ZDHHC20, ZDHHC3, ZFAND5, ZFHX4, ZFP1, ZFYVE26, ZGRF1, ZHX3, ZMAT3, ZMIZ1, ZMIZ2, ZMYM6, ZNF121, ZNF133, ZNF148, ZNF185, ZNF195, ZNF202, ZNF207, ZNF215, ZNF23, ZNF268, ZNF277, ZNF28, ZNF280C, ZNF300, ZNF317, ZNF320, ZNF329, ZNF34, ZNF383, ZNF384, ZNF419, ZNF426, ZNF433, ZNF438, ZNF44, ZNF468, ZNF507, ZNF516, ZNF517, ZNF527, ZNF548, ZNF559-ZNF177, ZNF562, ZNF575, ZNF611, ZNF615, ZNF628, ZNF638, ZNF639, ZNF664, ZNF678, ZNF707, ZNF74, ZNF75D, ZNF778, ZNF786, ZNF808, ZNF827, ZNF888, ZNF90, ZNG1E, ZSCAN12
